Paper: PMC10762078
Gene lists read by software from the paper's tables and supplementary files (Rummagene). Names were converted to human gene symbols, whatever the organism studied; row order is not kept.

Column: 41467_2023_44600_MOESM9_ESM.xlsx-Supplementary_Data_6-Unnamed_1
Caption: according to the manufacturer’s protocol. All data analysis and visualisation were conducted using R 3.**6**  Supplementary Data 6
Genes (67): TBL2, PDZD4, POMZP3, TBXT, MAPK7, FOXA1, CXCR4, GADD45B, SLC7A5, BMP2, NME6, SNAP25, TRMT61A, FYRD1, TOE1, FSD1L, TBX6, GAPDH, ZNF391, LHX2, SOX2, PPP1R15A, UPF3B, CDH9, SIX3, SOX17, ZFAND2A, POU4F1, BAG1, RAX, CHD9, SERPINE1, LIN28A, PEA15, PLAU, LMX1A, UPF1, BMP4, POU5F1, ATF3, NOS2, FRZB, DLK1, NOTCH1, SERPINB9, NNAT, LAMA5, SNAI1, WLS, MIXL1, DNAJB2, GLI2, RASSF1, COX19, GATA4, POFUT2, DMBX1, CCNB1IP1, NANOG, RNASE2, PAX3, NEUROD1, PAX6, TSC22D3, CDH2, JUN, SOCS2

Column: 41467_2023_44600_MOESM5_ESM.xlsx-Supplementary_Data_2-Unnamed_1
Caption: Once we determined that CPP-P8 interferes UPF1-LIN**2**  Supplementary Data 2
Genes (220): STRA6, PRNP, HK1, SOCS2, FERMT2, PCK2, CDH2, LAYN, ANXA3, CNN3, LRRN3, CLU, MT2A, RIPOR2, NQO1, S100A10, TRPC4, ALCAM, ZNHIT3, AHNAK, BLACAT1, B3GNT7, ADAR, HERPUD1, PPM1B, MT1F, DES, FOXI3, RUMY2, GARIN1B, TFDP1, NFIB, GSTT2B, BOC, ADM, HLA-B, STMN2, LDB2, CKMT1B, SCHIP1, GPC4, RBM14, VIM, RGS5, BMP4, CTTNBP2, TAPBP, PIK3IP1, RFLNB, PPP1R1B, SAMD4A, FGFRL1, DTNA, SYNJ2, ETV5, TTLL6, LPAR1, FEZ1, GPC2, CADPS2, PDZRN3, SP5, MAP4K4, INSM1, KDR, HSPB8, BTBD6, EGR1, DRAM2, MARS2, PRICKLE1, SLC46A1, ERBB2, CENPF, CFDP1, P4HA1, H1-0, MAPK13, IFFO2, SLCO3A1, KIF1A, CDCP1, SPP1, STMN3, CSRP1, HS3ST2, ARHGAP19, PRSS23, VSNL1, MOCOS, PKM, ANKRD33B, CITED2, ZYX, HERC6, USP28, SOX21, SIAH2, IFI30, FST, PHYH, STC2, TM4SF18, FGD5, IFI35, IFT81, TXNIP, VAT1L, THY1, RIOX2, LBH, TAGLN, CDCA7L, CYP26A1, LDLRAD3, KLHL4, JUN, NIBAN1, KCNAB2, VCL, RIPK1, DLK1, DACH1, PLSCR1, MGAT5, RARRES2, FOSL2, NECAB1, FBXL18, MPP1, SMIM10L2A, INHBE, MCC, SDC2, GPT2, SHF, RRP12, RPL37, PTN, FAM110C, CDH6, FEZF1, PMEL, FAM162A, SDHAF4, C12orf76, BTAF1, NR3C1, CHAC1, PDPN, BST2, ATF4, F3, NFE2L2, NRP2, BMP2, PARP12, DEGS1, CDC42EP1, ACTN1, RGL1, SERPINB9, VGF, C6orf132, NRCAM, FRZB, PKDCC, OTX2, CDC42BPA, LRP2, POU3F1, EDN1, SERPINE1, JPH1, MX1, CFAP96, BCOR, PID1, TMEM200C, SHISA9, MMP17, MYL9, PGM1, IRS1, TSPOAP1, SNX22, TRIM25, SP110, ZNFX1, COL1A1, LZTS1, VGLL3, KLHDC7A, SPATS2L, ANK2, ZFP36L2, S100A4, C1orf21, EDNRB, PLAAT5, NMNAT3, PRDM14, COL9A3, ACTC1, TRMT61A, GNA14, JAKMIP2, GRB10, IGFBP3, PTTG1, YPEL2, ZNF860, SLC7A5, RGS2, HERC5, ID1, ETV4, PODXL, TDRD7, MMP24
